Paper: PMC10234503
Source: Rummagene, which extracts columns of genes from supplementary tables. Genes are given as human symbols even where the study used another organism, and not in the table's order.

Column: DataSheet_1.pdf-2-Gene
Caption: Click here for additional data file
Genes (5): IGH IGK IGL TRB TRD
